Paper: PMC10967149
Gene lists read by software from the paper's tables and supplementary files (Rummagene). Names were converted to human gene symbols, whatever the organism studied; row order is not kept.

Column: 12903_2024_Article_4167.nxml-Table_2-Gene_Name
Genes (15): UBE2C, BUB1B, HSPA5, PBK, NOP58, ASPM, BYSL, H2AC20, NOTCH2, IRS1, TPR, HRAS, NUF2, RPS5, HSP90AA1

Column: 12903_2024_4167_MOESM2_ESM.xlsx-filter_187-Unnamed_0
Genes (182): ACAN, H4C1, CST3, C3, KRT6A, ARG1, VIM, SPP2, MMP2, CSTA, IGF2R, TUFM, COL1A1, AFP, PFN1, MST1, LMNA, COL6A1, ACTN1, GOLM1, LGALS7, TGM3, CALML5, F5, KRT78, MYH4, MYL11, C4A, ZNF350, SERPINA10, S100A7, ITIH2, SERPINF1, HGFAC, KRT80, THBS4, KRT14, PRSS1, KRT2, LTF, COL5A2, APOH, ITIH4, TIMP1, SERPING1, APOB, BGN, TGM1, APOC3, KNG1, QSOX1, S100A9, PLG, PLTP, JUP, KPLCE, CFH, VTN, AMBP, COMP, THBS1, PRSS3, TF, VNN1, ITIH3, ALB, SERPINA7, HBD, DCD, CHIA, FN1, FBN1, IGFBP4, PGLYRP2, IGFBP2, RBP4, MYH1, DCN, CASP14, B2M, APOM, F11, F9, PIP, CLEC3B, AFM, DNAH8, SERPINF2, KRT5, HPX, ACTG2, F13A1, AOC3, COL8A1, BLMH, LDHC, GC, KRT1, COL1A2, COL6A3, TGFBI, A2M, FSTL1, HBA1, HBE1, SPARC, LCN1, S100A8, TLN1, IGLL5, C5, FLG2, PZP, SERPINE1, APOA1, HRNR, TTN, COL3A1, PKP1, KRT4, VCL, CUTA, PXDN, CDSN, KRT85, EFEMP1, KRT10, STC2, DSP, IGFBP7, DIRAS2, APMAP, LGALS3BP, KRT9, CAT, DMBT1, PCOLCE, CNOT1, POSTN, TPM3, AMY1A, CLSTN1, CALM1, FBLN1, CFAP100, KCTD8, KRT6B, C7, KRT77, HP, HSPG2, SPRR2D, ICOSLG, CLEC11A, COL4A1, KRT17, PTX3, F2, KRT16, COL5A1, COL4A2, COL6A2, GSN, DEFA1, TIMP2, FGB, NID1, FBN2, LUM, PRDX2, DSG1, MYL1, SERPINC1, DSC1, TSPYL2, KRT19, GAPDH, AHSG, CKM, TXN, KPRP, APOE

Column: 12903_2024_4167_MOESM3_ESM.xlsx-CON_VS_LPS_252-Gene_symbol
Genes (242): EEFSEC, RIN2, KMT2A, GSTM4, LYST, FMN1, ABI2, NUF2, PRKCA, LARP4, PBK, PGAM5, TSKU, STOM, TBC1D5, ZNF652, NRIP1, ASF1A, PRDM2, GSTM5, HGH1, IRS1, IGFBP5, LBR, DENND4B, COA5, TOMM40L, ZNF23, MDM2, TLK1, MCM2, KDM5B, PIGX, PHLDB2, ASH1L, NUDT17, ACVR1, RNF150, NF1, FANCE, PLK3, BMI1, SATB2, TASOR2, FAM120B, ZNF302, MTOR, BTN3A1, SGMS2, LRRC8D, EXOSC10, CDCA3, TZMP1, SLC35D1, EIF2A, WTIP, UBE2C, DONSON, KNSTRN, OTUD4, PEX1, TMEM216, CLASP1, AKR1C1, FYCO1, TAF3, EFR3A, EDC3, FBXL17, CBL, ARSB, THOC3, RAC3, CRIPT, TICRR, ISG15, MAD2L1BP, UGGT2, TMEM106A, SLC24A1, ACER3, GOLM2, ARHGAP17, NPAS2, PHC3, NFXL1, RAB27A, CXorf38, CIMIP2B, SACK1D, FAM120C, ZSWIM9, TCF7, NDRG3, HTT, UBR3, GOLGA4, MTFP1, XPA, CENPH, ADH1B, LSM6, PLA2G12A, UGGT1, ZNF12, CDCA5, PRADC1, GZF1, HSPA1B, BTN3A2, EXTL2, ANKRD54, CCDC93, NDC80, KIF16B, NTHL1, MDC1, CSNK1A1L, HAUS4, LEMD3, TANGO2, PREX1, SHMT1, NR2C2, PIEZO2, SLC43A1, TMEM60, RAB23, NBPF8, PDZD8, UBR1, SAPCD2, ZFP90, BICD1, RPL15, FANCG, ATL1, ARFGEF1, PRDM16, CLK3, FBXW11, EDRF1, MACF1, NIF3L1, DCTN6, NBPF10, FAT4, TEX10, CDKN2AIP, ALG9, AGO1, ST3GAL4, TTI1, SMAD9, DCUN1D4, DYNLT4, GAPVD1, SPATA13, SEMA4C, KBTBD2, SMCR8, BCL9, FAM220A, DYNLT2B, TRIM37, PHIP, TMEM177, AGO2, FOSL2, MTPAP, ZFYVE19, DHCR7, MXRA5, PRKD1, CCDC80, SMG9, CPSF4, NRBP2, ANKFY1, GAS2L1, RUSC2, SLC25A17, EDEM2, TGFBRAP1, PDXP, HSPA1A, AKT3, POMGNT1, SCD, SNX27, MTFR1L, NLE1, DTX2, WRNIP1, POC1A, RAB6A, RBM18, FOCAD, CXCL3, RALGPS2, AGA, FAM162B, CDC25A, XYLT1, TSC22D2, RPAP3, ZNF513, RIOX2, TAB1, HMMR, FBXL7, ELP1, ARIH1, UBR2, SCOC, PPP1R21, CRYZ, HPS5, AKNA, RNF103, ZNF37A, CDKN3, MCAT, BMPR2, MYO5A, ANKRD50, MAPK8, ZNF226, ARHGEF9, UBA3, NOTCH2, IBA57, KHDC1, UNK, C2CD2, ZBTB24, SNX24, STAM2, FBXW8, PTPN14, NBAS, CYP51A1

Column: 12903_2024_4167_MOESM3_ESM.xlsx-CON_VS_PDLSC-CM_1326-Gene_symbol
Genes (1270): RDH14, TTC4, PDLIM5, PTPN14, HERC1, KHDRBS1, ZNF585A, MGAT5, SCOC, ATXN1, TM4SF20, FMN1, MYL5, EIF1AY, UQCC5, HLX, MZT2A, SLC16A7, STX17, SLC4A1AP, ATXN3, SP100, UBE2V2, PIGM, SDCCAG8, ASPM, H4C3, PCGF2, HAS2, ASPHD1, OSBPL8, NAA38, CORO1B, BBS7, UQCC4, SLC35B4, AHCY, PIP4K2A, C3orf18, CSDE1, DDX52, MAK16, AGPAT2, FOXP1, TMEM42, FBXL19, DDX20, EIF4E, ALG1, NFS1, PARN, TIMM10, JAG1, TSR1, HYI, DTD2, SPRTN, RIOK1, MSH3, PSD3, TENT4B, NDUFV1, SUFU, MSRA, BAZ1A, ITSN2, IQSEC1, IFT38, ICE1, SETD3, SERPINE1, AP4B1, TRIM38, DNAJC2, SPIRE1, PPID, SOWAHC, NSRP1, TMEM175, PSMA3, GPM6B, GALNT1, ME1, POU2F2, ALG14, HSD11B1L, MAP3K2, VPS18, IRGQ, MYPOP, ARNT2, CALU, ARL6IP4, CDC42BPA, HNRNPLL, QTRT1, PRADC1, EAF1, MRPL48, KRTAP1-5, PTPN12, THUMPD3, PAXX, FAM204A, FANCG, SUGT1, PMAIP1, FAM229B, UAP1L1, PUM2, NCBP2, HSD17B1, WDR75, PTX3, SMC6, C8orf82, SLC12A8, MAZ, KLHL9, GGPS1, NRBF2, MYH10, HCFC1R1, UBE2S, NSF, SPAG16, CIAO2A, LYN, ECPAS, AHCTF1, POC1A, LDAF1, ID3, CHCHD5, OSBPL11, GTF3C5, NOSIP, EPS15L1, KMT5B, MED13L, HPS1, TIMM8B, MOCOS, RRAS, FASTKD2, CKS2, PUS7L, SART1, SEC23IP, EFR3A, KIF22, SDHAF1, PTPN11, CYLD, CACUL1, TRMT2A, AMMECR1, SCAND1, UQCC2, GAS1, DCBLD2, YME1L1, IFI27L1, FGF5, SSH1, DDX18, NOL9, AHRR, JRKL, WWC2, AKR1C1, GTF3C3, GNPTAB, MAF1, DOCK1, DCXR, KIF13A, CXCL5, FBXL7, TTPAL, TSR3, AGTRAP, SKIL, CUEDC2, ZNF318, ZNF282, RBCK1, HAUS4, TBCC, FRMD4A, MMD, NDUFS7, MRPL12, CRK, NLE1, RPS29, SPEN, POLE4, MPST, TMEM141, PIF1, BPTF, SHROOM3, JMJD7, POLD2, TACO1, R3HCC1, TLCD5, NUDT17, ZNF576, ADAMTS6, UTP11, DCAF5, EML3, DNAJC21, PRP4K, NUFIP1, NUDT22, PPP1R12A, LTV1, EML1, PTGES, MAD2L1, SAPCD2, FZD6, TEDC1, GMFB, SYCE1L, MYC, LTA4H, UAP1, CHD1, POPDC3, PDE5A, PTP4A1, NFATC4, FRMD6, RRP15, EXD3, SH2B3, MRPL34, ATP13A3, USP36, LMAN2L, CDV3, MZT1, BEX4, DPY19L3, DYNC2I2, RAB1B, TMEM219, CTNNAL1, GBP3, YTHDC1, AK4, DUSP6, LGALS8, COA3, CDT1, ELOB, ERGIC3, SLC12A9, BAZ1B, NT5C, PC, LAMTOR1, PPP6R3, SEPTIN11, STAMBPL1, IQGAP3, MMGT1, SMIM11, PGAM5, TBCE, VPS51, ABHD17A, TRIM44, YLPM1, CLEC3B, ADRA1B, USP48, GALNT15, C1orf54, TRIM47, SELENOO, CYP51A1, ATP10D, ZNF76, ITGA8, ZNF358, GALNT14, PRRX1, SEMA5A, TFPI2, MACO1, MRPL4, EIF4A2, TTI1, FAT1, WDR18, SMOC1, PFDN5, SLX9, RPS2, TRMT10B, WNT2, NFKBIL1, SLMAP, EIF3A, FAM220A, ABCE1, GRAMD2B, AR, FOXO3B, CXorf38, LMNA, BCL6, UBL4A, SH3GLB1, MIA2, HSPH1, BBLN, CSF1, RPS10, KCTD20, KIFC3, PRRT3, HNRNPU, BTN3A1, CSK, SYNE1, ZRANB2, INSIG1, DHX36, ECHDC1, POLR2J3, RABEP1, CYB5D2, GTPBP8, KRT7, FERRY3, AP3B1, PARD3, OTULIN, GNL1, BICD1, FAM114A2, AKIRIN2, RBM25, CPSF4, NT5C1B-RDH14, ANKRD1, USP10, ABCC4, ARFGAP3, ROCK2, FOXRED2, KLC2, PLEKHG2, RPS9, ACOT7, TAF8, SLFN5, TSC22D1, TMEM107, HPCA, DHX33, NRP2, ATF2, NIPBL, POGZ, EXOC3, NAXE, TUG1, TCEAL4, MPPE1, TMEM160, SULF1, E2F3, PDP1, MSRB2, DESI2, MYBL2, KCMF1, URI1, LIN7C, COL4A1, SKIC2, ZFAND5, SOCS3, DDX3Y, MAP3K5, NCKAP1, SYNRG, TSC1, LACC1, SEPTIN10, ZNF275, HTT, CPED1, SCO2, ZBTB35, MOSMO, CISD3, KLF6, CYB561A3, HECTD1, STAMBP, DEPP1, ZBTB1, USP13, SPSB3, GPR161, SNRPG, ABCF3, UBAC1, LRPPRC, ARHGAP24, CCDC59, CHLSN, PRR14, TOP3A, UGGT1, ALPL, SHOC2, MZT2B, ROCK1, ACAN, SRP19, TENT4A, NISCH, UBE4B, DNASE1, CAMK1, ADAR, CMTM7, RPRD1B, C2CD2, CCL2, USP53, TMEM9, ATP6V1D, NAV1, DDX17, PANK3, STX10, CHN1, REX1BD, TSEN54, MAP1B, SEC31A, WRNIP1, CDH2, NBPF1, GAS6, H2AC14, DNM1, STAM2, TK1, SPIN1, ACY1, LUM, TTC19, PPP1R12C, PNKD, LSG1, NGLY1, SNPH, PPFIBP1, LAMC1, TWIST2, ITM2C, ADCY3, TFB1M, ADAM12, ZC3H7A, MRGBP, DYRK2, CALD1, NUDT18, UBXN6, FN1, DMAC1, NARF, CARD8, COX20, RPRD2, UPF3B, RUVBL2, ZNF697, SUCO, GFPT2, GMPS, CHMP6, CRY1, ZNF668, NBL1, TAF1D, ZMYND11, FOXN3, MIB2, F2R, VAV2, C12orf57, IGFBP3, SPTY2D1, TEX264, ARHGAP29, CEP63, UFSP2, ACP2, MCRIP1, LSM14A, ANTKMT, TBC1D17, AP3M2, RCC1L, CABP7, MAP3K7, SGMS2, MICOS13, SLC25A29, DFFB, ZNF12, PPIH, RNASEH2A, SON, NAV3, STK11, ANO6, RGMB, MPG, CUL9, FNDC4, TANGO2, HEATR1, NOP53, LTN1, PURB, NUDT1, ANKRD11, FAM24B, EHMT2, NID1, HRAS, KIF3A, PARP14, MYO5A, ELOVL2, ARHGEF10, TRPS1, TADA3, NOC3L, TBC1D5, PPIL1, MSANTD4, PUF60, SLC1A4, SKA2, AP1S1, TUFM, QPCTL, SPTLC2, KLF7, PFKFB4, UACA, VWA5A, AP2A1, QTRT2, MTRF1L, ABHD17C, STX12, FOXO3, PPP2R5A, CIBAR1, SNF8, PROCR, TRAPPC5, C1orf198, IP6K1, FXYD5, TFAM, STX16, KLHDC4, TIGD5, TENT5A, TRAPPC2L, PRDM16, SS18, CCDC85C, RBBP5, ZMAT5, DDX10, FLYWCH1, AKT1, UBQLN1, THAP4, CHMP1B, TCEA1, ATAD2, HAUS7, DPP7, MAP2K4, TPP2, CHST2, ARHGEF12, HRH1, HINT2, CHCHD6, CALHM2, OSR2, EIF2AK2, CPAP, ATP5F1E, RBIS, ZNF398, BCL7C, RTRAF, OGFOD2, DOCK10, NNMT, SNAPC2, MAP6D1, FYTTD1, FER, LSM8, HSPA14, ARL2, CITED4, CEBPD, PTPN1, PTPN2, ZNF331, BAD, ZC3H15, PRRC2C, ALDH3B1, CMC2, THSD4, DEF8, CSGALNACT1, SSH3, NASP, CPNE3, TWF1, FECH, PMS1, AKR1B1, ELK1, H2AC13, PRDX2, SMC5, COQ10B, SLC38A2, DCP1A, CRELD1, PRCC, RAB31, RPL15, NBN, PISD, EEF1D, NTHL1, SH3KBP1, BCS1L, IFIT3, FARSB, THEM6, FBXW8, SLC35E2B, HEATR5A, FAM162B, CLIP1, ADAM15, IMPA2, TFRC, TRIM41, SLK, BRAT1, SYT12, OSBPL5, GSTA4, PEMT, LMF1, JAM3, CCDC14, KIF16B, LRRN3, OXTR, CYRIB, IARS2, DYNLT4, SMURF2, GPAA1, PTK7, GOSR1, CLK3, DRAM1, LYRM2, FDX1, UBE2M, RHOQ, YIPF4, ZNF609, RPP25L, CDC16, XPO7, OMD, SEC24D, GNL3, RHNO1, ACER3, DPM3, SQLE, TXNRD1, UBE2G1, STUB1, NICOL1, MPHOSPH8, AP5S1, AIDA, RAB6A, CCDC106, GXYLT2, SMG1, NUDT8, NIFK, GNAI3, WDR38, TZMP1, OBSL1, FBXL3, PIN1, MFSD1, COL27A1, SHQ1, SLC20A1, SNUPN, NIPSNAP2, ANKFY1, FERMT2, RAB40C, NR1H2, TAF2, ALPK2, UQCC3, OSBPL1A, SNX24, NDUFA13, PDE4D, CYP2U1, PPM1M, KCNK2, R3HDM1, H1-3, HSP90AA1, SETD5, LPIN2, LRRFIP1, RHBDD3, BCAS4, PQBP1, UTRN, FLOT1, H2AC20, REEP2, SLC39A3, LRP8, FAM111A, CHID1, CENPW, TMEM177, NUCB2, SP3, TSNAX, SLC45A1, TECR, MPHOSPH10, NCOA7, CDCA5, ITGBL1, KLF13, HSPBP1, ELP6, PUSL1, PPP2R5E, ZNF48, PMPCB, CCDC80, ENDOD1, MICAL1, GYPC, MTCL3, ARHGAP35, BAG4, NUDCD1, BORCS6, LGALS1, NDUFA11, TRIM37, SETD7, DGKZ, TMED1, NAA30, SENP5, FLOT2, ZNF575, PPP1CB, TRAF1, WHR1, TNRC6C, EXTL2, HSPA13, HS6ST1, PHF20L1, H1-4, DNAJC10, TXNIP, IFIT5, SRSF8, YJU2, SLC2A3, NUDT2, PTGES2, ZNF581, PTOV1, PHETA2, ACADS, HK2, MINDY3, METRNL, HIP1, VAMP5, TMOD3, GAS2L1, GNG11, IRX3, WDR13, DHX32, MTPAP, SAMD14, NOL8, RPUSD4, GREM2, INTS11, CACTIN, CHST7, DAB2, FLYWCH2, TRPC6, ZNF773, GBP1, SETD2, ALDH1L2, BARD1, ADCK2, PIAS3, GALNT10, SNX18, GOLM1, PLK2, NKAP, RGCC, PATL1, RPL8, SNX8, AMIGO2, UBE2L6, CCDC47, LMO7, PSMG4, SMAD6, WNK1, MPND, CENPQ, SIRT2, RPL35, CAPG, PPP1R37, HIPK2, HEXD, SMG6, LYAR, PPP1R21, PLCB1, THUMPD1, PYCARD, IFT54, JARID2, GPATCH8, PCGF3, ZNF286A, CENPH, ITFG1, TRIB3, IL11, PINK1, MYL6B, RAB32, TMEM167B, ATP6V1A, RAI14, NOAZFP, SLC33A2, ANKRD16, TMEM54, VPS36, TRABD2A, BRIX1, HPS6, NUBP2, EPRS1, FBXW9, DCTN3, ARHGEF7, XTBD1, TLE1, MCM2, TRAP1, DNAJC3, ADAM17, CENPN, ATP2B4, TDP2, NEDD9, P4HA1, NBAS, MSL3, IFI27L2, NPRL3, ZNRD2, GADD45A, ATF7, PAICS, GAMT, MAPK6, POMGNT2, ORAI1, PRMT7, PAFAH1B3, ERCC6, UBE2H, GFRA1, SLC35E3, DARS1, KLHDC3, PRR7, SUSD6, UPF2, HMGA2, TERF1, CDK11B, HERPUD2, PPIL2, MRPS26, BTBD2, FLT1, UHRF1, SPNS1, RPF2, CAMSAP2, RNF185, FKBP4, ANKZF1, LTBP2, MAPDA, UQCC1, TMEM205, CSNK1G1, ATP5MG, ASL, CEMIP, RGS2, RPS19BP1, EBAG9, METTL23, PIGQ, EPHB6, IWS1, CCNF, NTPCR, SIVA1, KBTBD2, CYBA, FKBP7, WASL, FMR1, RBM17, RCC1, IL13RA1, IPO8, SDHA, CENPA, NFXL1, PKN1, ZFC3H1, NET1, PDGFRA, H1-5, DUSP18, HDGFL2, DDX49, PLK1, EIF2A, NPTXR, PDGFC, RBM12B, PDXP, INTS13, CYC1, ELK3, KAT6A, SAMD4A, DCTN6, TRPM4, BSCL2, AURKB, CEP170, FAM120B, MON1A, AVPI1, RETREG2, POLRMT, MOB2, TIMM50, ATP5F1D, TPI1, OFD1, GNB2, PRR14L, LAPTM4B, ATM, TMED3, INTS6, RNF150, ACCS, PPP2R2A, KIF1B, ENPP2, S1PR2, GSPT2, ADM2, RPL9, NIBAN1, CCNL1, CHST3, PALM2AKAP2, RIOK2, CTF1, ETS1, TAX1BP1, ERRFI1, MTF1, PLAA, IGF2BP2, AIG1, BAIAP3, DNAJC13, IBA57, SMARCD1, ATXN2, EGR1, MCM6, CNPY3, ZNF814, ADD3, SSNA1, MTLN, SUPT16H, RUBCN, MTMR3, HMGCL, H1-10, RECQL4, GPD2, EPSTI1, PCNT, MVP, FAM168B, RAB3GAP1, NDUFB7, LSM4, MBD4, PHACTR2, EIF2S2, HPF1, PTP4A2, PSMB3, PRRG1, SLC9A8, DHPS, WWP1, POLL, SFI1, CBFB, MACF1, CCDC85B, NIP7, CSKMT, JMJD4, FOXC1, DTX3L, RANBP9, RPL36, TARBP2, RPS5, TXNRD2, ATP6AP2, DDX50, SAT2, POLR1B, DSP, RBM18, NOL10, ZNF37A, TCF4, MAD2L2, ASMTL, RNMT, ETV6, FICD, CDKN1C, GPBP1, TAF3, FAH, FKBP1B, IFNAR2, IQGAP1, ZC3H13, EIF4G3, PITPNC1, H1-2, ZNF281, SETX, BYSL, GGA1, DNAJC6, HPS5, DNAJB9, CLASP1, ENAH, NXT1, RABL6, CNOT2, SLIT2, FBXO17, BNC2, STK3, PFDN4, ARRB2, IGFBP4, SIK2, PPP4C, BCKDHA, ZSCAN29, TCEA2, VANGL1, PRPF38B, CAST, TSPYL2, JCAD, ACVRL1, ACTR1B, MRPS35, STXBP5, GRK5, PSAT1, SCD, FKBP15, MRPS18A, SLC49A3, HES1, GNS, PLPP2, ING3, CBX8, LRRC8D, ADO, PHACTR4, PLEKHA5, PALLD, EEF2KMT, PLAT, NRM, MRPL53, XYLT1, KLF3, TMEM158, SNAI1, LUZP1, NOP58, FNTA, TGS1, ACADVL, OGG1, TIAM2, OCRL, TAOK3, GPATCH3, E2F5, FUOM, ITGB3, DDX6, AKAP11, RSL1D1, DLC1, ANAPC11, MAGED4, ELP2, NDUFB10, VEZT, S100A3, TGFBR3, MTFP1, ITPRIPL2, SMARCA1, ZDHHC6, LMNB2, SLAIN2, HMGCS1, BCL9, XAF1, RPL39L, GPATCH4, TRIM59, CCDC93, ACOX1, PIM1, AGGF1, FIS1, FILIP1L, FMOD, TRIR, C2CD2L, NBPF9, IGFBP6, USP9X, ISG15, MKRN2, SIAH1, FAM217B, ARSJ, NAA50, HAPSTR1, NKTR, NEXN, KPNB1, ROGDI, EFCAB14, RIN2, HMBS, KCNIP3, ZNF302, PHIP, TDRD3, DCPS, A1BG, TKT, SETD1A, FADD, SPPL2A, KIAA0232, FANCE, AURKAIP1, TIPARP, VEGFB, CXXC5, PSME4, SMOX, MELTF

Column: 12903_2024_4167_MOESM3_ESM.xlsx-LPS_VS_LPS_PDLSC-CM_776-Gene_symbol
Genes (735): TGFB2, CTBS, RCOR1, NIT1, ARHGAP22, TPR, FYCO1, ASH1L, ENPP2, CXorf38, MED1, ARHGAP1, IL6ST, MMD, MYO5A, TSHZ1, ACVR1, MAN2B1, AKAP12, FILIP1L, PIMREG, SLC35A2, PUM1, ITFG1, PC, ZBTB38, ANKRD40, CNOT1, PITPNC1, NRBP2, RELB, CPSF4, DENND4B, SIPA1L1, SLX1A, EIF2A, CSNK1A1L, AMMECR1, DOT1L, DNAJC6, NAPEPLD, ETNK2, PSD3, ZNF276, REST, ASPM, GAS1, QSER1, DDHD1, FAM167A, UGGT1, RHBDD1, L3MBTL2, IFI35, FOXN3, MPV17L2, TRABD2A, DNAJC13, MLH3, CYTH2, NR2F2, SETD4, SPG7, UHRF2, C19orf47, HLTF, SAMTOR, KMT2E, LRRC58, MCAT, TNFRSF10D, TEAD1, HMBS, RSPRY1, SMIM19, BBX, GOLGA4, ABCB7, VTI1A, LIMK2, B4GALT4, SMC2, SLU7, MTAP, GADD45A, JMY, SCYL2, TNFRSF12A, DCTN6, FBXW11, HINT3, SEMA4C, ZFHX3, GTF2F2, IRS1, CSTF3, HK2, SASH1, CRELD1, RPS6KA3, AQP1, PSAT1, NFATC3, DNAJB11, CLIP4, CCDC93, PPARA, BMPR2, CLN6, TYW2, RMND5B, STRN, UTP20, PAQR4, GCLM, TOPBP1, RAB11FIP2, SYAP1, PPM1A, CBR3, STXBP1, SEPTIN11, ARAP1, IFTAP, USP9X, GCFC2, NRIP1, EDEM3, ELOVL2, TSKU, NUDCD1, PTGR3, PREX1, WNT5A, KRTAP2-3, ACER3, ENOX2, SLC2A6, RPAP3, UBR5, MIGA1, BICD1, IARS2, DICER1, TFPI2, GULP1, TANGO2, SLC36A1, RBMS3, GALNT15, GRIP2, STRADB, CDK14, CDC25A, NFAT5, SERPINE1, SNRNP48, SRP72, CHAC1, PAPPA, ABCD3, ATP6V0E2, TTC3, MRPS22, IQGAP3, PHLDA1, CRYBG3, CYP1B1, SFRP1, DDHD2, SHROOM3, ERAP1, TBC1D5, FHOD1, DNAJC3, LIMD2, MAP3K2, HAPLN1, OSMR, ANKH, MAP2K3, NR2C2, CCDC80, SPIRE1, TASOR2, SMCHD1, CMTM6, FOXD1, APPL1, CHAF1A, KCTD12, CNKSR3, MAD1L1, BBC3, BEX1, SCX, CCDC107, MKX, DDX3Y, OGA, ALG9, SLX9, SGTB, MTOR, E2F3, BLTP1, CCDC14, PAXBP1, ATAD2, SAV1, RAB3B, HSPA5, LCORL, ZSWIM6, RORA, IL11, DHRS3, H2AC19, TFPI, JADE1, COA5, HSPA9, GNG12, KIF20B, LMCD1, GPN2, EVC, NBN, CPEB4, TBC1D4, RBM27, STAG2, NCAPG, ANKRA2, LEPROT, RUVBL2, DNAJC10, TTI1, ERCC6L2, ISG15, PWWP2B, TGFBR3, KRTAP1-5, CCDC124, RBM26, SF3A2, CEMIP, SNX24, SNX27, TUT4, TAX1BP1, YES1, POC1A, NLE1, ZNF585A, TWSG1, WDFY3, CROT, LTA4H, BRD10, HMG20A, RECK, CEP85L, ZKSCAN1, KLHL13, OSBPL10, EDN1, PRKCE, SLC5A3, PLAC9, CNOT8, SYNE2, CHD6, REC8, IER2, SMG7, PDZD7, GPKOW, IRX3, LMNB2, LARS1, GMFB, SLTM, HELZ2, ASAP2, PNN, PTX3, H1-0, ATP6V1A, NCOR1, PIP4K2C, CAMTA2, PREPL, AVPI1, GREM2, RNF6, NBPF8, TASOR, CKB, TAB1, PARN, DYNC2H1, RAB23, SAPCD2, DESI2, CDK19, DIPK2A, NDRG3, STOM, TTC23, UNK, PLCD3, TCF7, PDCD6IP, TMEM50B, MYPN, GMNN, DNAJC30, GLO1, PDZD8, PCDH18, KAT6B, CDC14B, TANC2, ANKRD1, TOP2A, METTL2A, FLRT2, ITGA10, CTTNBP2NL, ARFGEF1, RBBP6, KIAA1217, TEAD4, FAM120C, PDE7B, SREK1, TRMT1L, RAB27A, OSBPL8, KMT2A, CLIP1, LRRC8C, CCNH, SLC2A8, LRR1, MDM4, PEX39, OTULINL, EGR1, PLCB1, NIBAN1, ARIH1, ADAMTS6, TBC1D14, ERFE, KCTD11, UBR2, ARID4A, CXCL2, SMARCD3, UBR7, GXYLT1, FOXF2, SERTAD2, TRNAU1AP, FGD1, HAUS4, HIPK2, SLC39A10, TUT7, GK, LZTS2, EDEM2, SEC63, CHMP1B, RSF1, TMTC1, SLC35D1, TNFAIP2, TBPL1, PCSK7, IL1R1, COX15, TRPM7, ORAI1, EPB41L1, KLHL22, WNT2, TBX3, IPO5, PBRM1, GLIS3, PPP4R3B, TANK, POLR2D, NBPF9, EHD1, IGFBP5, TTC14, GAPVD1, FAP, POGLUT3, EDRF1, CNOT3, EIF2AK3, ARHGEF39, ZNF451, TNRC6B, PRKG1, TJP2, RGCC, NFIL3, SSR1, YTHDC2, HSP90B1, TRIM13, SLC71A1, CEP290, CLOCK, PSMB8, CEBPZOS, ZHX1, MASP1, CD82, CPD, NFXL1, SDE2, PRR14L, SYNJ2, ZNF638, STX16, CENPE, PRDX3, SPIDR, ZNF652, DPY19L1, SEL1L, NCSTN, MICALL1, FOCAD, FAT4, CXCL12, CAT, PIM3, HS6ST1, CSGALNACT2, RBM18, FARS2, LEP, ANKRD50, ZNF513, HSPB3, MCM7, LETMD1, CAPN15, BDP1, EXTL2, CCDC82, DBR1, DNAL1, VAMP3, ZFR, SPATA13, ZNF518A, CDKN2AIP, PBX1, ANKRD28, OSBPL3, PIEZO2, ZC3H13, PCDH9, TRIB3, TAF3, WHR1, TMEM131, ASS1, GUF1, EIF2S2, TRIT1, PPP1R15A, LPP, SLC26A2, ABHD17B, MED13, LNPK, ARHGAP5, HSPA1B, DOCK6, COQ9, COASY, TENM3, CASP8AP2, ZFP90, CISD2, MFAP3, TMX3, UNC50, PCLAF, PRDM16, DIO3, TMED7, SPEN, PRADC1, METTL8, ERBIN, SOWAHC, MME, ARFRP1, PPP2R5A, FBXL17, TGIF1, TRAF1, CANT1, USP34, SCAF8, TIMELESS, DYNC1I2, EML4, CSGALNACT1, SETD5, UPF3B, SDAD1, ENPP1, CPAP, EDIL3, ENOPH1, SYNPO2L, PRKCA, SCN9A, PRRG1, RNF150, BMI1, UBR3, AGAP1, H2AC14, LGR4, HS1BP3, HERPUD1, C1orf198, XPA, CLASP1, RBM14, INCENP, CENPV, HIVEP3, POU2F2, ZBTB8A, COPS7A, NOTCH2, MRE11, AGPS, BUB1B, ARMC8, STAM2, FOSL1, MAOA, XRN1, WIZ, RHOB, SDC1, PTPRK, CMKLR2, QRICH1, ELL2, LEMD3, CALCOCO1, NSD1, CNOT6, GABPB1, PYM1, CEP350, BNC2, KHDC1, SSPN, SPOCD1, HYOU1, FBXW9, PTPRG, MEIS1, FHL3, KCTD3, KIAA0232, ZBTB18, TOMM34, SMU1, BIRC6, JUNB, HIPK3, PPP2R3A, ARB2A, MAP1B, MTNAP1, PRDM2, IREB2, NPTXR, SVEP1, SHISA2, RIOX2, PHF3, CBL, TRIM37, TLK1, CEBPD, NFKB2, ZC3H12A, CDC42BPA, ANKRD17, PCMTD2, PDXP, SUCLG2, HEATR5A, TACC1, CWF19L2, RYBP, GOLGA8B, EHBP1, ZBTB24, AHR, METTL1, SGMS2, FBN2, COQ4, KAT2A, OTUD4, MTFP1, ZNF805, SPATS2L, DIPK1A, DLAT, CDK6, ZNF22, HIF1A, TAF2, FAM47E-STBD1, MOCS3, MACF1, C1QTNF6, PHLDB2, VPS25, ALDH6A1, MDM2, CREM, TRIM33, S1PR3, MAP2, ZNF618, MOCOS, IER3, ARNT2, ST3GAL4, MCM2, CUL4B, EPAS1, LRRC14, CDCA2, ZNF106, CDCA5, DCBLD2, HTATIP2, ROGDI, ICAM1, EPM2AIP1, RBM25, SESN2, UBN2, BDNF, TMEM150A, SAMD9, LARP4, BOD1L1, PIK3R1, KIDINS220, SPHK2, NKTR, UBXN7, JPH2, METTL2B, PATL1, WTIP, H2AC20, U2SURP, PHF20, JMJD1C, NPR3, ARRDC2, CHD1, HSPA1A, FBXO31, RPGRIP1L, ESF1, RHOBTB3, NFIA, UGGT2, FLT3LG, SLC35F5, ATP6V1D, FAM120B, SOCS6, SOCS2, PDIA4, BYSL, SMARCB1, PLCB4, RNF103, FNDC3A, CD46, AGA, LCLAT1, BCL7A, CHST7, KLF7, ACTR10, TRAM1L1, ADD3, PHC3, POMGNT2, RIF1, PDE4D, MSL2, LRRC8D, STAMBPL1, ARHGAP29, DKK1, TP53BP1, DNMBP, CCL2, SLC22A23, XPNPEP3, AAMDC, SIX4, CRELD2, PARD3B, PHIP, MAGI3

Column: 12903_2024_4167_MOESM4_ESM.xlsx-Common_genes_among_conditions-up-regulated
Genes (5): CAVIN2, PCMTD2, IL20RB, LIFR, APOL3

Column: 12903_2024_4167_MOESM4_ESM.xlsx-Common_genes_among_conditions-Contra-regulated
Genes (237): CFHR1, MEDAG, TAF4, NEFM, ANK2, RBM18, FAM120B, MITF, PTCD2, TRAM1L1, OTULINL, SLC22A15, CUL9, RAB3A, DCTN6, TTI1, LAMA1, GAREM1, PDE4D, TTC39A, TAF3, TMPPE, EIF2A, LRRC8D, METTL8, ZBTB42, FAR2, GCH1, TOR2A, MACF1, MCM9, RPAP2, ZNF540, DYNLT5, ZBTB11, MOCOS, MTFP1, CCDC134, CPSF4, ZDBF2, PNPLA4, PYROXD2, HSPA6, LYRM9, ZNF12, ERAP2, ZNF154, CCL4L2, NETO2, TBC1D5, MANBA, ACVRL1, PABIR3, AKAP14, CLASP1, KHDC1, TANGO2, SESN3, TRIM37, TTC16, ZCCHC4, ITGB3, ZNF135, CXorf38, ARMC8, LY96, RBM43, TEDC2, SMPDL3A, EXPH5, CDKL1, SLC22A23, CATSPERT, PDHX, DAGLA, RASGRP3, YPEL2, BTD, HUS1, LAMA5, ZNF519, ACSM3, MAPRE3, RPS6KA3, FAM181B, VAMP7, STAM2, USP54, ELP4, HOMEZ, TM4SF20, CCDC80, PPP2R3B, FOSB, UMAD1, ADTRP, GALNT15, B4GALNT4, SNX24, CDK19, KLHDC8B, ZNF805, CNTNAP2, MBP, COX15, H1-5, WFDC1, LRRC73, RBAK, KYAT1, NFXL1, GPHN, OLFML1, MCM2, HAUS4, MAP3K14, MYO5A, ACVR2B, ZNF221, GAB3, PRADC1, AMY2B, ABITRAM, PSORS1C1, TOP6BL, FANCM, KLHL3, BICD1, HELB, PDE6B, CEP126, MUSK, DCK, PGBD2, NUDT13, LCOR, SDHAF4, ISG15, ODAD3, CARD6, ADAMTS14, TNFSF13, IMPA2, NTNG2, CAMK1D, ATP8A2, ST6GALNAC2, RNF150, POC1A, SEMA4F, DNAAF19, PRICKLE1, SOX9, APBB1IP, DIPK1A, FGFR2, PRDM16, ENTPD1, IDI2, SCUBE3, THOC6, PTPRJ, SLC24A5, CLDN18, TAPT1, STMN3, CEP128, NLE1, ADHFE1, RAB33A, CLDN12, ZNF286A, SAPCD2, INTS7, DHX57, CDCA5, SLC35A5, EXTL2, RAB6D, AKAP5, MUTYH, PLEKHM3, MEGF9, FAM174B, INSR, C11orf16, TMEM81, ZBTB34, TBC1D31, AVIL, COL4A5, RNF112, H2AC13, NFATC2, PHIP, SFRP1, MTNAP1, ZNF761, MARVELD2, UGGT1, ACER3, TTC14, CALML4, MAGI3, ZNF554, PEX12, GUCY1B1, SAP130, KRT34, HPSE, VLDLR, CCDC8, ZNF285, CCDC81, PDXP, DIS3L, RNFT2, PAQR6, CHRM2, EDEM2, VPS45, LYSMD2, LRRC45, VPS50, C9orf72, SGMS2, XPR1, SHISA9, LIMCH1, MACROD1, TRAPPC8, ARHGEF3, TIPIN, NMNAT2, MRAP, SLC25A10, CCDC93
